Paper: PMC8832842
Gene lists read by software from the paper's tables and supplementary files (Rummagene). Names were converted to human gene symbols, whatever the organism studied; row order is not kept.

Column: 40104_2021_668_MOESM4_ESM.docx-0-Gene_name
Caption: were measured in triplicate. The primers used in the experiment were listed in Table S**1**  Additional file 4: Table S1 The primers used for qRT-PCR assays. Table S2 Information of antibodies used for Western Blot. Table S3 The potential off-target sites (OTS) of CRISPR/Cas9 system. Table S4 Primers used for PCR and DNA sequencing
Genes (8): ORAI2, CRACR2B, STIM1, RYR1, RYR3, GAPDH, ATP2A2, CRACR2A
